Paper: PMC4504115
Source: Rummagene, which extracts columns of genes from supplementary tables. Genes are given as human symbols even where the study used another organism, and not in the table's order.

Column: jcav06p0786.nxml--Gene
Genes (8): TRMT5, TXNDC5, TOP1, FBXW7, GABARAPL2, DNAJC16, MGAT3, TARDBP
